Paper: PMC12634671
Gene lists read by software from the paper's tables and supplementary files (Rummagene). Names were converted to human gene symbols, whatever the organism studied; row order is not kept.

Column: 41698_2025_1138_MOESM1_ESM.pdf-5-BCL11B
Genes (51): BANK1 CD19 CD5 CD6 CHIT1 CLEC5A CMTM2 CSF3R CTLA4 CXCL13 CXCR1 CXCR2 DGAT2 DSC3 FCGR3B FCN1 FCRLA FFAR2 FGFBP1 FOLR2 GIMAP7 GJB6 GLDN GNLY GZMB GZMH HS3ST2 IFNG ITK KCNJ5 KLRD1 KRT15 LAG3 LILRB5 LRG1 MS4A1 NKG7 OLFM1 PAX5 PLTP PRF1 RETN SACK1A SDC3 SH2D1A SPIB STAC TCF7 TIMP1 TLR10 VPREB3

Column: 41698_2025_1138_MOESM1_ESM.pdf-6-IGHA1_6
Genes (48): BGN CACNG6 CDCA5 CFAP126 CLEC4C COL1A2 COL3A1 DCN DMBT1 F2R GCSAML HDC ISLR KIF15 LAMP5 LILRA4 LRRC26 LTF LUM MAF MFAP4 MS4A2 PEBP4 PKMYT1 PLAC9 PLXNA4 POSTN PTCRA PTPRS RGS22 RSPH1 SCAMP5 SFRP2 SFTPA1 SFTPB SFTPD SHD SLAMF6 SNTN SPC25 STMND1 TBC1D4 TEKT1 TIGIT TPSAB1 TPSB2 TPSD1 TYMS

Column: 41698_2025_1138_MOESM1_ESM.pdf-10-BCL11B
Genes (73): ADAMDEC1 ASPM BANK1 BGN CCL2 CD300E CD5 CDCA5 CEACAM5 CEACAM6 CLCA2 CMTM2 COL1A2 COL3A1 CPA3 CSF3R CXCL10 DCN DGAT2 DLGAP5 DSC3 FABP4 FCGR3B FFAR2 FOLR2 GAL3ST4 GATA2 GCSAML GJB6 GLDN GPR171 GPX2 GSTA1 GZMK HDC HS3ST2 ISLR KCNJ5 KIF15 KLRD1 KRT5 LAMP5 LPL LRG1 LUM MFAP4 MKI67 MMP25 MS4A1 MS4A2 OLFM1 PAX5 PKMYT1 PKP1 PLAC9 PLTP POSTN PTCRA RRM2 SFRP2 SHD SLC18A2 SNAI1 SOX2 SPC25 STAC TLR10 TPPP3 TPSAB1 TPSB2 TPSD1 TYMS VCAN
